Source: Rummagene, which extracts columns of genes from supplementary tables. Genes are given as human symbols even where the study used another organism, and not in the table's order.

Genes (121): ACLY, ACTB, ADIRF, AHNAK, AHNAK2, ALDH3A1, ALDOA, ANXA1, ANXA2, ATP13A1, ATP5F1A, ATP5F1C, AVP, BOLA2, CAST, CBR1, CCT4, CCT5, CFL1, CHMP4B, CLTC, CSE1L, CSRP1, DLD, DNAJB1, DSP, EEF2, EGFR, EIF3L, EVPL, EZR, FAM3C, FASN, FDPS, FGG, FKBP4, FLNA, FLNB, G6PD, GNG12, GOT2, GPD2, HNRNPA0, HNRNPA2B1, HNRNPK, HSP90AA1, HSPA5, HSPA8, HSPA9, HSPB1, HSPD1, HSPE1-MOB4, ITGA3, ITGB1, ITGB4, KRT9, LAMB3, LAMC2, LASP1, LCP1, LDHA, LGALS3BP, LMNA, MACF1, MIF, MT2A, MYH9, MYL12B, MYL6, MYOF, NDUFS1, PCBP1, PCBP2, PDIA3, PDIA4, PDLIM1, PGAM1, PHB1, PHB2, PKM, PKP3, PLEC, PPIA, PPL, PRDX1, PSMB6, RAB18, RAB1A, RPL13, RPL15, RPL4, RPL7, RPS28, RPS4Y1, RRBP1, S100A11, SCEL, SEC22B, SEPTIN9, SERBP1, SERPINB1, SERPINB2, SFN, SFPQ, SH3BGRL3, SPRR1B, SPRR3, SYNGR2, TACSTD2, TALDO1, TMEM258, TPI1, TPM3, TUBA1C, TUBB4B, VCP, VDAC1, YWHAQ, YWHAZ, ZNF185, ZYX
Column: mmc1.xlsx-Data-Unnamed_1

Paper: PMC12212126
